Paper: PMC4251465
Gene lists read by software from the paper's tables and supplementary files (Rummagene). Names were converted to human gene symbols, whatever the organism studied; row order is not kept.

Column: v1.xml-Table_1-Name
Genes (17): S100A7, NEFL, SPRR2B, DEFB4B, KRT16, GPR15LG, SPINK6, DSC2, LCE3D, NELL2, KIF20A, SERPINB4, IGFL1, SAMD9, SERPINB3, PI3, S100A12

Column: v1.xml-Table_2-Name
Genes (130): ADH1B, EPS8, PDZRN3, CXCL12, TFPI, CLDN11, HAS2, CH25H, ABI3BP, ECM2, DCT, ATF3, NTN4, CCL27, TMEM47, STMN2, MFAP5, DPT, CCN2, TSPAN8, TIMP3, MTM1, AOX1, PCOLCE2, F13A1, MFAP4, DKK2, FABP7, COL14A1, TGFBR3, MYADM, SLIT3, CYP1B1, CLEC3B, ZNF331, PLA2G2A, FERMT2, KLF9, NEGR1, DDAH1, ANK2, STXBP6, ANGPTL1, RGCC, PDGFRL, ALKAL2, CCN1, IGFBP5, SYNPO2, HSD11B1, CFH, CP, MAMDC2, PTGIS, CLU, FGF7, WIF1, STC1, GULP1, RBMS3, NEDD9, CXCL2, CNTN3, PLPP3, C3, RNASE4, SPARCL1, BTC, PLP1, SLC2A3, CCDC80, LIFR, PTGFR, DCN, PDGFRA, INSIG1, FGL2, GPR183, AQP1, APOLD1, CCL2, TYRP1, CYBRD1, OGN, FBLN1, FHL1, PTGDS, TAGLN, EDNRB, ACKR1, SFRP2, MITF, FBN1, PTGER4, FAM107A, VGLL3, AKAP12, FBLN5, APOD, ACKR3, CORIN, FABP4, CHRDL1, NNMT, ROR1, MGP, NR4A3, ITGBL1, SMOC2, PDGFD, PTX3, FOSB, PDK4, NR4A2, SORBS1, DCLK1, CELF2, TCIM, NTRK2, SRPX, OMD, ABCA8, CPED1, N4BP2L1, MEDAG, FSTL1, CGNL1, HPS3, PMP22, TWIST1
